Gene lists read by software from the paper's tables and supplementary files (Rummagene). Names were converted to human gene symbols, whatever the organism studied; row order is not kept.

Genes (10): RPS13, RPS15, RPS16, RPS17, RPS18, RPS19, RPS20, RPS21, RPS23, RPS24
Column: molecules-20-19882.nxml--Sample_No_1
Caption: were evaluated by SA, and correlation coefficients of their chemical fingerprints were shown in **Table 1**  Collected information and similarity of the samplesS13S14S15S16S17S18S19S20S21S22S23S24

Paper: PMC6332099
